Paper: PMC11139887
Source: Rummagene, which extracts columns of genes from supplementary tables. Genes are given as human symbols even where the study used another organism, and not in the table's order.

Column: 41598_2024_63366_MOESM5_ESM.xlsx-Table_S3-Table_S3_Primer_sets_for_real-time_RT-PCR_of_candidate_genes
Genes (12): KCNJ15, KRT6A, HEPHL1, NAV3, IL13RA2, DCLK1, EPHB6, AKAP12, CILP2, MARCO, CXCL11, EIF3CL

Column: 41598_2024_63366_MOESM5_ESM.xlsx-Table_S4-Table_S4_Differentially_expressed_genes_in_colorectal_cancer_tissues_with_peritoneal_metastasis
Genes (1207): TMEM119, COL24A1, CPM, ANKRD1, CACNA1G, PREX2, ST3GAL3, SLCO2A1, ANXA2R, CUBN, NDN, DCBLD2, PMFBP1, MAGEA2, EFNA5, EMILIN1, TUBA1A, PI16, BCL2A1, RPL39, GPR37, LRRC8A, COLEC11, LSM5, ALPL, TBXA2R, WNT7B, CADM3, PAK3, RASGRP2, PTHLH, C2orf69, THBS1, CHL1, ANXA8L1, SORCS1, YAE1, OLFML3, NXN, TPBGL, GRP, LY6E, PCSK5, RAB7B, S1PR3, IGFBP7, SCN3B, TMEM191B, CCDC34, NDUFA5, VEPH1, HIC2, DCSTAMP, VASN, SPDYC, IFI6, CATSPER1, ETV5, KCNF1, ITGAM, ANO3, RAMP2, PRRT4, USHBP1, LRRC17, EBPL, IGFL1, BGN, PLVAP, CHST6, CPXM1, TEX30, HSPG2, GPR176, EPHB3, GLIPR2, ZCCHC12, SEPTIN4, ARHGAP11A, RAB3C, SKA3, RIPPLY3, BEX1, ENTHD1, GNAI2, ADAM12, DCN, PIPOX, PRICKLE1, SULF1, SLC26A9, PINLYP, HSPA12B, DYNLL2, EN1, PCOLCE2, LOXL1, CTAGE9, SNAI1, GJA4, MLLT11, HMGN5, SNCG, COL6A3, SIRPB2, TMSB15A, LILRB1, LGI2, CLDN5, SRPX, EFHD1, CMTM3, MMP8, GCNT2, NLGN3, POMC, FRMPD1, STARD8, ITGAX, FAM229B, PRELID3B, H4C15, NLGN2, CAVIN3, MMP14, ADAMTS6, COL8A2, HOXB2, ADAMTS7, FCGR2B, GPNMB, BDKRB1, CRYBB1, ARHGEF15, SYNGR1, VGLL3, FIBIN, MAGED4B, COL14A1, MXRA8, GEM, PDLIM7, BOLA2B, RPS18, MEFV, FGF20, ISLR, HOXC13, PTPRM, RFC3, GPR4, CHST15, KIFC3, PDE1B, SERPING1, NACA2, STAB1, HS3ST3B1, LAMP5, FBN1, APCDD1L, NUAK1, F13A1, CABP1, RAD51AP2, SYCP3, ANGPTL4, OLFML1, ABLIM3, SLC14A2, CHIT1, HLX, CSF1R, SELL, FOLH1, BMPR1B, CDKN2A, DZIP1, NUDT4B, NXT2, FPR2, TPSAB1, AXL, IGLON5, SEMA7A, ZDHHC20, FAM171A2, TUBB6, NLRP12, IGFBP6, DOCK3, CSF3R, SMARCA1, LILRA6, DCLK1, UPK3B, SLC43A3, DOK5, IL24, MMP7, KNDC1, CLEC4G, TRIL, PILRA, TNS2, KBTBD8, SOX5, ESCO2, FITM2, ADAMTSL1, CXCL12, FZD2, CYBRD1, TIMP2, SELENOM, NUF2, COX4I2, GMFB, CD300C, SNED1, FSD1, H4C16, SLC2A3, MZT2B, ACSL6, CCN2, PLTP, ABCC9, LSM8, RIDA, ENG, CCL23, TRPV3, ARHGEF17, RSPO3, PRDM8, PNMA8B, SEMA3G, KCNE4, P3H1, DACT1, MMP28, ARHGEF35, RAB34, COL1A2, MAP3K12, SEMA6B, C5orf46, C1R, HORMAD1, SIRPB1, SERPIND1, ARL5B, ARHGAP22, FSCN1, MED4, RASD1, CTTNBP2, ZNG1F, LGALS12, RETN, NOVA2, CXCL11, SHOX2, ACSM5, TGFB1I1, ARHGAP40, NAV3, OSMR, CFI, PRRX1, F5, ARL17B, SLC9A9, BRIP1, ASB9, GPIHBP1, TREM2, ALPK2, TP63, CPZ, CLEC11A, P2RX1, C5AR1, KBTBD6, KANK4, PTGDS, CYP19A1, TFF2, STC2, NME2, CACNA2D4, HOXD3, TACR1, WNT9A, LHFPL6, GJA5, KLHL30, SCN4B, SNCA, TMEM59L, DBF4, CDH23, TUSC3, UPK2, FHL3, ZNF135, SLC37A2, TENT4B, YPEL1, VSIG4, HTR7, PLXNB3, C6orf15, LILRB2, ADM, CAVIN1, NXF3, RPL22, RGPD6, EXTL1, STC1, COL13A1, SLITRK2, DOC2B, MAGOH, TEK, IL1R1, EXOC3L2, PTGER1, BTBD19, MS4A7, ARHGAP24, TRO, LRIT2, SPON2, EBF2, FGFR1, KRT5, CPLX2, OSCAR, IGSF21, CTSD, ESAM, TMEM108, FAM180A, CRIP2, PBK, CPNE6, SLC17A7, TCEAL5, THAP5, NHSL2, CPT1C, SMKR1, PIANP, SLC11A1, DBI, SPRR3, DGKI, FOLR1, TSPAN4, RAB3B, SCT, TMEM121, PDE2A, PDE9A, RUBCNL, TIMP3, CRIPTO, TYRP1, SELP, RASL11B, LRRC25, IGSF10, FBXO27, ALOX5, GLIS2, LDB2, TCF15, ABCA6, CACNA2D3, DIPK2B, RGPD5, ZBTB6, TMEM130, FFAR2, PCDH12, ANKRD18A, LILRA1, SLC27A5, HIF1A, MS4A14, SV2A, ITIH4, EHD2, KIF26B, ECM2, BDNF, PECAM1, EVC, C17orf107, PRPH2, SP9, AMPH, IGFBP4, HAS1, CSF3, SCARF2, PAEP, CFAP263, VWF, GPR78, DZIP1L, GLT8D2, ESM1, CD109, NPR1, YPEL4, SPTSSA, P2RY11, MYH10, ADAM23, DLC1, NLGN4X, TENM4, TNFAIP6, C16orf89, DEPP1, TSHZ2, BET1, COL1A1, ADAMTSL4, ORM2, RIIAD1, FBXL7, G0S2, CNTNAP1, LILRA2, DIRAS3, ST6GALNAC5, NEB, A2ML1, SLC2A6, SVEP1, FSTL1, LOXHD1, PTPRN, C1orf162, CD300E, DAPK1, TNFSF12, SLAMF9, TIGD4, CHRDL2, NUDT4, PLAU, KRT16, RGS2, CX3CR1, AFF3, KRT6A, GNA15, NRIP3, COL9A3, NFE2L3, MMP2, CST2, C1S, TIMP1, SASS6, IGFBP5, DLX1, SLC6A1, FNDC4, PDGFB, PCDHGA12, LYPD3, VAMP5, EGFL7, THY1, CMKLR2, RHOD, RUMY3, TAL1, RPL21, LYL1, ELN, DEK, IL26, CILP2, PLEKHO1, NKAIN4, MZT1, PMP22, SPHK1, PLK2, EPHX3, ZFP57, APLP1, CPNE7, SFRP4, TREM1, GFRA3, ARTN, ACKR3, SLC25A34, EPHB6, DSEL, BAD, DKK1, DUSP5, TENM3, CD300A, CCL7, EIF1AX, ARC, CDH5, ECM1, IL17C, CCDC8, IGSF5, IFI44, SLC46A2, PRR29, GREM1, DRC11, PTPRO, DYSF, BCAM, SOX17, CCL8, CMA1, IL36RN, DLX2, TBX1, C3, ITGA10, APIP, KCNJ15, TNFAIP2, CD163, AVPR2, MRAS, SSTR2, CHRNE, LTBP2, FGF7, MAN1C1, CALHM2, CHRD, CADM1, POSTN, ROR2, ZNF770, RASA3, LAMA2, FAM20C, PLAUR, GREP1, ZNF224, CDC25A, CRISPLD1, ACBD7, PSCA, SLC35G2, TMED7, EPYC, RASGRF2, SRP9, BRSK2, KIF17, FOXN1, C11orf96, ERRFI1, IL13RA2, MTUS2, SCN1B, LZTS1, DUSP15, LBR, HOXC8, FSD1L, PRR9, CHRNA3, PLCB4, OSBPL6, TPBG, PLXND1, GPR85, LILRA5, BCL6, MADCAM1, S100A3, LRRC32, WWC2, PCDHB7, ARSI, ADGRL2, HMCN1, SERPINA3, MRO, KCNC2, SERPINE1, BEND6, GJC3, IGF1, COL11A1, SYT8, TFPI, FNDC1, VIP, FBLN5, LRRC15, PM20D2, APOE, FCN3, CEL, GINS1, C1QTNF2, FAP, CLEC1A, LCN6, P4HA3, TGFB3, SNRPE, ROBO3, HOXC6, COL6A2, SPP1, PODN, TPH1, GDF6, CD274, GADD45B, CAMK1G, LIX1L, CERCAM, ITGA11, DOCK4, ZNG1E, PDE7B, DDT, KIF5A, SCML1, SPOCD1, KCNJ8, CHST7, MEOX1, SP8, TTC32, DIO3, CD300LB, LTBP3, ZMYND10, SLC45A1, FJX1, ZNF521, EFEMP2, SPARC, GRIA3, COL3A1, ISL2, CCL2, SIAH1, FGF1, SERPINA5, TNNI2, ADGRG3, APBB1, SERF2, GIPC3, HHIPL1, RNF138, AKAP4, MYOZ3, LUM, MCTP1, TWIST2, OLFM1, EIF3CL, KPNA7, MFAP4, FIGNL1, PRSS35, IFITM10, PIK3R6, IQSEC3, OLR1, FRMD6, KIRREL3, CRISPLD2, SV2B, DSE, HTR3A, A4GALT, FOXD3, PIK3R5, PTPN5, PIN4, WNT10A, TNFRSF11B, LOC101928044, PLPP7, CIDEC, ITGA5, TRPS1, PRAM1, STEAP4, PADI4, TGFB1, IL17A, ANXA8, ADAMTS10, NEFH, ISLR2, MRC2, INHBA, COL8A1, H2AC18, CCDC73, BASP1, AKAP12, SCEL, TTYH1, RTN1, LPAR1, DRD1, DLG2, MCEMP1, CDK5R2, CDKN1C, CLIC3, SLC22A17, TMEM256, CP, PARD6B, ST8SIA2, PCDHGB7, ZDHHC21, ISM1, CXCR4, GPR68, COLEC10, LRRC4, ASPA, LCK, GRIA1, ANGPTL2, FAM110D, MAP1LC3B2, UBE2QL1, VIM, TAFA5, EFNB3, CDH2, ADAMTS18, TRPV4, CTNND2, HIC1, CD248, ADAM8, CST6, PCLAF, RTL8B, C1orf122, TIPE3, SYT3, MAFB, ISYNA1, THSD7A, RAB6D, PKLR, FOXD1, COL16A1, PKNOX2, NRG2, ARL4C, LY75, AQP7, NTM, RASGRP4, EPHA3, MEDAG, CTSG, ZBTB41, PLAAT1, XIRP1, ABI3BP, DYNC2H1, KLF8, MMRN1, ASPNAT, CENPQ, SACK1A, PDE1A, SYNDIG1, MMP23B, TFF1, NTNG2, ADAMTS1, MX2, DPEP2, ACKR1, A1BG, PLAAT5, KLHL4, GFPT2, S100A2, GYPC, TPSB2, KRTAP5-1, LY86, PODNL1, PDGFRL, YDJC, RAB31, CCN5, NDP, COL5A2, ITGBL1, SPRED3, GGCT, TIAM1, HEPHL1, GCKR, AEBP1, COL18A1, TLX1, VCAN, APLNR, EMP3, MARCO, TNC, SOX18, MLPH, AOX1, AMIGO2, ETNK2, ANP32E, ITPRIP, FST, TPRKB, CENPW, IL6, HS3ST3A1, RFX8, FMOD, CTHRC1, REG1B, PALMD, HOOK1, COL10A1, SPRR1B, GALNT15, SHANK1, CCDC184, GGT5, LMCD1, KRT86, MAP3K15, FBLN7, TPST1, CHST11, ACTL8, PLPP1, TMEM255A, MXRA5, MARCHF4, LYPD1, ANTXR1, CRLF1, FLT4, SERPINF1, EMCN, COL5A1, AHNAK2, ANKHD1, TMEM191C, RPL41, MAPK10, VEGFC, SERPINB7, DHH, TYROBP, BEAN1, ENTPD3, PXDC1, SNRPF, RBP1, SNAI2, VSTM1, H4C12, SLC4A3, UBE2E2, LAMC2, COL15A1, ZNF367, LEP, GREB1, GSDME, GPR162, BHLHE41, UBTD1, FGGY, U2AF1, MUC5AC, CHST1, HAS2, SPIN4, CYCS, PIK3CD, MMP13, MFGE8, SCG2, MAGEL2, TRIM8, TSPAN32, SIGLEC1, CNIH2, CST1, JAM2, PDPN, SMN1, PENK, RBMS3, TMEM267, MIX23, HNRNPA2B1, ZNF280B, RP1, FMR1, EVC2, FLRT2, ALDH1A3, ADCY2, SOX7, TCF7L1, SBSN, AR, ATP8B2, DLG4, GSN, RSAD2, HOPX, NPY, KCNQ3, NCAM2, RNFT2, NELL2, CSAG3, REM1, CHSY3, LILRB3, ANKRD6, PRND, MSC, OTOP2, EBF3, EPOP, EEA1, FAM20A, SDK1, HEG1, TLCD5, ADGRB2, MILR1, HPGDS, RHOJ, CMTM7, VSIG10L, TMCC2, RWDD3, FCGR2C, PIEZO2, F2RL3, FLVCR1, GHR, ZSWIM9, PRKG2, SST, PGAM4, CCN1, TRIM74, COL6A1, MAD2L1, TMPRSS11E, SMIM11, GXYLT2, TUBB3, TUB, NRP2, NNMT, MYL3, ANKRD18B, BEST4, LVRN, FAM156A, EFS, ADAMTS9, SLC34A2, CFAP74, ALOX5AP, TAF15, MOXD1, FAM25A, RLN2, INSYN1, H2AZ1, SIGLEC5, PCOLCE, SLC22A1, ST3GAL1, RTN4RL2, ADRA1B, PFDN4, CLEC4F, HAMP, GAR1, NTRK3, NKX3-2, UCHL1, ERFE, TMEM88, ANO4, SLC39A2, RECK, PXDN, AXIN2, RSPO2, ATP8B3, NPIPB5, TLL1, FBLN1, ROBO4, CDSN, PFDN6, PRPH, PHYHD1, MEIS3, BRCA2, SIGLEC15, ASPN, EEF1E1, SYDE1, GLI3, FOSL1, FYN, NRROS, CKS2, TMEM86A, MT2A, ETV1, ACKR2, RELN, ZNF454, IFNG, KISS1, FGF3, MEX3B, SCARA3, VMO1, RANBP3L, SCN2B, FBXO17, AKT3, SREK1IP1, CTXN1, PLPPR2, POU5F1B, MAGOHB, ZNF326, ZNF385D, CSRP2, CABYR, NPY1R, CFH, PALM3, COLEC12, MMP19, C1QTNF6, LARP6, SGCE, FAM156B, ZNG1A, CRABP2, TMEM169, ADAMTS12, RUMY4, HDC, NGFR, KLHL31, CNRIP1, IL17B, THBS2, NEBL, LOC102724200, EREG, EPHA4, CD14, BAMBI, CA7, ZNF467, SAMD11, ECSCR, TIE1, CD34, CAPN11, CXADR, GRID1, MMRN2, SPRYD7, LDOC1, PRRT1, CELF3, NPR3, SLC16A2, CD36, CXCR1, MCHR1, RNF43, FPR1, OLFML2B, TTPA, BROX, NRP1, RAMP3, TDRD10, CNTN4, GPR146, LYVE1, LRRC55, LRRC58, HOXC9, PSAPL1, STK32B, XKRX, PLPP4, ARHGAP20, EFEMP1, ZCCHC18, FCN1, TUBB4A, RASGRP3, APOBEC3A, HSD11B1, CPAMD8, NOTCH3, FCGR1A, GABRB1, RTL5, NUTM2G, LSM6, FOLR2, CYTL1, CLEC14A, ADORA3, PTGIR, CD52, PRKD1, DHRS9, IFIT1, A2M, KCND2, ZNF92, GPR160, RARRES2, GLIS3, ROR1, BEND5, HOXC5, C3AR1, FGF19, CCDC80, ATP10A, TMEM52B, VGLL1, BAALC, TPSD1, COX20, TRNP1, FBLN2, S1PR1, GSTM5, SUSD4, ADAMTS4, MFAP2, RPS10, LPL, BATF3, ZBTB12, FAM110B, SLC7A4, SH2D3C, HOXD1, RFXAP, CGB5, DBN1, LILRA4, HTRA1, NTN1, FMO1, COPZ2, FZD3, SERPINA1, DRD5, TRABD2B
